Source: Rummagene, which extracts columns of genes from supplementary tables. Genes are given as human symbols even where the study used another organism, and not in the table's order.

Genes (18): ITK, RAB27A, UNC13D, LYST, STX11, SH2D1A, SRGN, CTPS1, ARF6, CORO1A, PRF1, GZMB, GNLY, AP3B1, XIAP, LAMP1, STXBP2, CD27
Column: fimmu-10-00395.nxml--Gene
Caption: cases, the mutation rate of individual gene did not vary among these four groups (**Table 3**)  Mutation rate of UNC13D, STXBP2, LYST, ITK, CORO1A, and AP3B1 in different groupsUNC13DSTXBP2LYSTITKCORO1AAP3B1At least one of UNC13D, STXBP2, LYST, or AP3B1

Genes (6): STXBP2, LYST, CORO1A, ITK, UNC13D, AP3B1
Column: fimmu-10-00395.nxml--Unnamed_0

Paper: PMC6416222
